Paper: PMC12415983
Source: Rummagene, which extracts columns of genes from supplementary tables. Genes are given as human symbols even where the study used another organism, and not in the table's order.

Column: v1.xml-Table_2-Ref_Gene
Genes (5): PHRF1, COMT, HTR2A, ADRA1A, DCDC2
